Gene lists read by software from the paper's tables and supplementary files (Rummagene). Names were converted to human gene symbols, whatever the organism studied; row order is not kept.

Genes (8): CASP3 HIF1A HMOX1 MMP9 PPARG TGFB1 TNF TP53
Column: fchem-12-1407667.nxml-TABLE_4-Active_ingredient

Paper: PMC11408355
